Source: Rummagene, which extracts columns of genes from supplementary tables. Genes are given as human symbols even where the study used another organism, and not in the table's order.

Genes (657): ABCB5, ABCC12, ABCC8, ABHD8, ABI2, ABL2, ACOT11, ACRV1, ACSM6, ADA, ADAMTS2, ADAMTS8, ADAMTSL3, ADAT2, ADCY1, ADGRE2, ADGRE5, ADGRG4, AFAP1L1, AGAP3, AGAP6, AGBL2, AGBL3, AGRN, AHNAK2, AHRR, AKAP9, ALAS1, ALDH1L2, AMY1A, ANAPC5, ANKRD12, ANKRD13B, ANKRD36, ANKRD39, ANKRD50, ANKS6, ANXA1, APC, APOB, APOBR, AQP8, ARHGAP23, ARHGAP24, ARHGAP25, ARHGAP40, ARHGEF33, ARHGEF39, ARID1A, ARMH1, ASIC1, ASTN1, ASXL3, ATAD1, ATM, ATP10D, ATP13A5, ATP2C2, ATP6V1H, ATP8A2, B3GNT9, BANK1, BAP1, BCL9, BCL9L, BLOC1S1, BLTP3B, BNC2, BOD1L1, BPI, BTBD8, C1R, C2orf72, CA10, CA2, CADPS, CADPS2, CALCOCO1, CALCRL, CAMSAP1, CARD9, CARMIL3, CASP8AP2, CCDC122, CCDC27, CCDC60, CDCA5, CDH16, CDH23, CDH5, CDH8, CDHR3, CDK6, CDSN, CEL, CELSR1, CEP104, CEP55, CFAP251, CFAP57, CFHR5, CHAF1B, CHGB, CHMP5, CHRD, CHRNA6, CHTF18, CIC, CIMAP2, CIMIP2A, CKAP4, CLDN1, CLDN14, CLEC4E, CLN5, CLSTN2, CLTC, CNOT1, CNTN3, CNTNAP5, CNTRL, COG1, COG7, COL15A1, COL16A1, COL4A1, COL4A5, COL5A3, COL6A3, COQ4, CORIN, CPA6, CPAP, CPB1, CPD, CPE, CR1L, CRIP2, CRYZL1, CSAD, CSMD3, CSPG4, CSTPP1, CUBN, CUL7, CWF19L2, CX3CR1, CXCR6, CYBA, CYP1A1, CYP3A5, CYP8B1, DACT3, DBX1, DCHS2, DENND4B, DGKQ, DHX57, DLGAP2, DLGAP5, DMRT2, DNAAF2, DNAH1, DNAH2, DNAJC1, DOCK1, DOCK6, DOP1B, DPEP1, DPPA2, DRD2, DYNC2H1, DYSF, ECM1, EFCAB13, EFHB, EGFLAM, EIF2AK4, ELF1, ELP4, ENKD1, EP400, EPG5, EPOR, ERICH2, ESYT2, EXD3, EXOC3L1, FAAP20, FAM20C, FAM81B, FANCG, FARP1, FAT3, FBXL13, FGFR2, FHIP1A, FLT4, FLYWCH1, FMN2, FOXN1, FRY, FSIP2, FUT5, GALNT11, GAPVD1, GBP5, GCNT4, GDF10, GFOD1, GFOD2, GFRA1, GIMAP4, GIT1, GLYATL2, GNAS, GOLGA2, GPR32, GRID1, GRM6, GUCY2D, H1-8, HAO2, HECTD4, HELZ2, HERC2, HERC3, HEXD, HGS, HGSNAT, HHATL, HIGD1C, HIVEP3, HK3, HLA-DQB1, HMGCS1, HOOK1, HOXD3, HR, HSPG2, HTR3A, IFNA4, IGFN1, IGSF22, IK, IL1RAPL2, IL34, IMPG1, INPP4A, INPPL1, INTS1, IQCJ-SCHIP1, IQGAP3, IRS1, IRX2, ITIH4, ITPR2, KANK2, KANK3, KATNAL2, KBTBD4, KCNC2, KCNC4, KCNIP3, KCNJ12, KCNJ8, KCTD3, KDM4A, KHDC1L, KIAA0408, KIF27, KIR2DL3, KLHL26, KLHL28, KLHL30, KLK7, KPRP, KRT25, KRT3, KRT40, KRT75, KRT78, KRTAP20-2, LAMA5, LAMC1, LARP1, LARP7, LARS2, LDHD, LHX6, LIG4, LIN28B, LRBA, LRFN5, LRIG1, LRP1B, LRRC36, LRRC46, LRRN1, LRRTM4, LZTR1, LZTS1, MACROD2, MAGEL2, MAMSTR, MAP1A, MAP1LC3B, MAP2, MAP3K15, MAP9, MAPKBP1, MARK3, MASP2, MAST4, MC2R, MCC, MCF2L, MCIDAS, MDH1B, MED16, MGAT4C, MLLT6, MMP1, MMP21, MNDA, MNX1, MOCOS, MON1A, MOXD1, MPEG1, MPO, MROH2B, MROH6, MRPS10, MSH6, MTCL3, MTERF3, MTMR6, MTNAP1, MTUS1, MUC16, MUC20, MUC3A, MUC4, MUC6, MYH4, MYLK, MYO18A, MYO1C, MYO7A, MYO9B, NCOR2, NDUFA11, NEURL3, NF1, NFATC1, NFATC4, NFKBIB, NHLRC2, NHLRC3, NICN1, NISCH, NLRP12, NLRP4, NOD2, NOS1AP, NOTCH1, NPAS4, NRDC, NRDE2, NRG1, NRXN1, NSD1, NSUN6, NT5E, NUP188, NUP205, NXPE2, OAS2, OBSCN, OPA1, OR10A2, OR10A7, OR2L8, OR4K17, OR52E6, OR52I2, OR5D13, OR8B8, OSBPL3, P3H3, PALM2AKAP2, PAMR1, PAPOLG, PARD3, PARG, PCDH7, PCDHA6, PCDHGA3, PCGF5, PCLO, PCNT, PCSK5, PDCD1, PDCD11, PDCD1LG2, PDE4DIP, PDGFRL, PDIA4, PDILT, PDZD2, PDZD7, PDZRN4, PGLYRP2, PHF7, PHLDB2, PIEZO1, PLA2R1, PLEKHH3, PLXND1, PODN, POFUT4, POLR1D, POU4F2, POU6F1, PPP1R12B, PPP1R16B, PRAME, PRB1, PRB4, PRDM10, PREX2, PRPH2, PRR18, PSME4, PTCHD3, PTPRU, PUF60, PUS1, PYCR3, QRICH2, QTGAL, RABL6, RAD23A, RAD51C, RAD54L, RADIL, RAG1, RANBP10, RANBP3, RBM10, RBM25, RBM6, RBP3, RC3H1, RECK, RELCH, RELN, RFX6, RGS1, RGS2, RHOBTB2, RIMS2, RIPOR1, RNASE2, RNF10, RNF130, RNF4, ROBO2, RPL36A-HNRNPH2, RPL3L, RPRD2, RPS7, RTTN, RUNX1T1, RYR2, S1PR2, S1PR4, SACS, SALL1, SAMD9L, SASH1, SCAF8, SCIN, SCN2A, SCN3A, SDHB, SEC14L3, SEC23IP, SEC24C, SEMA3G, SEPTIN4, SETX, SFMBT2, SFXN5, SGTA, SH3PXD2A, SHROOM3, SIPA1L3, SIRAL2, SIRT1, SIRT2, SIRT4, SKIDA1, SLC12A2, SLC15A5, SLC1A4, SLC1A6, SLC25A29, SLC38A6, SLC43A3, SLC45A3, SLC68A1, SLC6A1, SLC6A18, SLC8A1, SLC9B1, SLF1, SMAD2, SMAD3, SNAPC4, SNED1, SNRK, SOAT1, SOBP, SOCS1, SOWAHB, SOX18, SPAG17, SPAG9, SPECC1, SPEF2, SPHKAP, SPMIP3, SRCIN1, SREK1, SRSF12, STAB1, STAM2, STAP2, STARD9, STC1, STIL, STN1, STON1-GTF2A1L, STRAP, STX8, SULF1, SULT1A2, SYTL3, TAAR6, TANC1, TATDN2, TBC1D9, TBX15, TCF25, TDRD7, TECTA, TEKT4, TENM4, TENT4A, TEX14, TEX29, TFCP2L1, TFEB, TGIF1, THEM4, THSD1, TLE4, TLR9, TMED6, TMEM132C, TMEM178B, TMEM245, TMEM64, TMPRSS12, TMPRSS2, TMTC4, TNC, TNFRSF10C, TNS1, TOMM20L, TP53, TP53BP2, TPTE, TRIM23, TRIM42, TRIM71, TRMO, TRPM2, TRPV6, TSHZ3, TSPEAR, TSPOAP1, TTBK1, TTC28, TTC7B, TTN, TTYH2, TUBA3D, TUBGCP2, TVP23C, TYR, UGT2B17, USP19, USP21, USP42, USP54, UTP11, UTP25, VARS1, VCL, VPS13B, VWA2, WARS1, WASF3, WDR35, WDR64, WFS1, WNT10B, YIPF3, YTHDF2, ZBTB20, ZBTB38, ZBTB6, ZCWPW2, ZDBF2, ZDHHC14, ZFHX4, ZFPM1, ZFYVE9, ZMYND10, ZNF229, ZNF235, ZNF25, ZNF284, ZNF331, ZNF354B, ZNF394, ZNF404, ZNF420, ZNF423, ZNF516, ZNF536, ZNF546, ZNF549, ZNF552, ZNF559, ZNF566, ZNF638, ZNF660, ZNF697, ZNF780A, ZNF780B, ZNF784, ZNF91, ZSCAN20
Column: 13073_2019_654_MOESM2_ESM.xlsx-C75_tsv-gene_name

Genes (590): A2M, A4GALT, AACS, AADACL4, ABCA13, ABCC5, ABI1, ACAP2, ACE, ACP3, ACSM1, ADAM18, ADAMTS17, ADAMTS5, ADCY8, ADGRE1, ADGRV1, AFDN, AFF3, AGO3, AGT, AK2, AKAP12, AKAP9, ALG2, ALK, ALX3, ANK1, ANK3, ANKDD1A, ANKLE1, ANKRD12, ANKRD30B, ANKRD60, ANXA4, APCDD1L, APOB, ARHGAP32, ARHGEF18, ARL8B, ASAH2, ASAP1, ASB12, ASB2, ASB6, ASH1L, ASPSCR1, ASTN2, ASXL2, ATG4D, ATP11A, ATP6V1B2, AVL9, BABAM2, BACE2, BAZ2B, BCORL1, BEND3, BHLHE22, BICD2, BIRC6, BLTP2, BRI3, BTBD6, BTNL9, C18orf54, C8orf82, C9orf57, CAB39, CACNA1D, CACTIN, CAMK1, CAMKV, CAPRIN2, CBX2, CCDC169-SOHLH2, CCDC178, CCDC186, CCDC34, CCDC38, CCDC42, CCDC62, CCL22, CCNA1, CCZ1B, CD274, CD72, CDHR5, CDKN1B, CDKN2A, CEL, CELSR2, CELSR3, CEP350, CEP97, CFH, CGNL1, CHAT, CHRNA10, CHRNB4, CIMIP2A, CLMN, CLTB, CLTCL1, CMC4, CNBD2, CNGA3, COG2, COL4A1, COL6A3, COL6A6, COMMD8, CPED1, CPXM2, CRAMP1, CREB3L1, CRMP1, CSF3R, CSMD1, CSMD3, CTNND1, CUBN, CUL1, CUZD1, CWH43, CXCR2, CYB561A3, DCAF1, DCAF8L2, DCP1B, DCTN1, DENND1B, DENND2D, DHRS13, DISC1, DLEC1, DNAH11, DNAH3, DNAH5, DNAH6, DNAH7, DNAH8, DNASE1L3, DOLK, DOP1B, DPP8, DPP9, DPT, DRD2, DUSP4, DUSP9, DYNC2I1, DZANK1, EFCAB13, EFCAB6, EFR3A, EIF2AK4, ELP4, EP400, EPPK1, ERBIN, ESRP2, FAAP100, FAM135B, FAM167A, FAM47C, FANCB, FANCD2, FBP2, FCHSD1, FCSK, FDCSP, FDXACB1, FGD4, FGF14, FGFBP3, FGL2, FIRRM, FKTN, FLG, FLNC, FMN2, FNBP1, FNDC11, FOCAD, FOLR3, FOXRED2, FPR2, FREM2, FRMPD3, FRYL, FSIP2, FTMT, FUS, FZD8, G6PC1, GALNT16, GASK1A, GBP2, GBP6, GFAP, GIMAP2, GJD3, GJD4, GLIS2, GMIP, GOLGB1, GP6, GPRASP1, GRB7, GRIK3, GRIN3B, GSAP, GSTA1, GSTA3, HAUS5, HECW1, HIC1, HLA-A, HMGXB3, HNRNPH1, HR, HRNR, HSPA2, HTT, ICE1, IER3, IFNA17, IFNA21, IL33R, INTS1, IP6K3, IPO4, ISOC1, ITGAM, ITPKC, ITPR2, JARID2, JMJD1C, KBTBD8, KCNA1, KCNA3, KCNC2, KCNK4, KCNN1, KCNQ4, KCNU1, KCTD19, KDM2B, KIAA0586, KIF22, KIR2DL3, KLHL33, KLK13, KLK5, KMT2C, KRT25, KRT34, KRT78, KRTAP10-10, LAMA5, LEMD2, LGALS9, LMNA, LONRF2, LRRIQ1, LRTM3, LSAMP, LTF, LY9, LZTS1, MACF1, MADD, MAGI3, MAP2K4, MARF1, MATN2, MBD6, MC1R, MCF2L, MCMDC2, MED16, MELTF, MESP2, METTL14, MGA, MGAT4A, MICAL2, MIPEP, MLLT3, MMD2, MMP17, MMUT, MOS, MOV10, MRNIP, MROH1, MROH6, MROH9, MRPS22, MTMR2, MTSS1, MUC16, MUC22, MUC3A, MUC4, MUC5B, MUC6, MXRA5, MYBPC3, MYH2, MYLK2, MYO3A, MYO7B, MYOF, NAA35, NBAS, NCAM1, NCKAP1L, NCOR2, NDRG1, NDUFAF8, NECTIN3, NEK1, NLRC3, NOS1AP, NOXA1, NPR2, NPW, NRBP2, NRXN1, NSUN5, NTN5, NUP205, NUP210, NUP42, OBI1, OPHN1, OPRM1, OR2T29, OR2T5, OR2Y1, OR4C16, OR4C6, OR51A7, OR51G1, OR52I1, OR52K1, OR7A17, OR9Q1, OSER1, OXR1, P2RY4, P3H2, PALD1, PALM3, PCARE, PCDHA2, PCDHA8, PCDHB12, PCDHB6, PCDHGB7, PCF11, PCLO, PDCD4, PDZD2, PFKFB1, PHKA1, PIAS3, PIM3, PINLYP, PKD1, PKM, PLCG2, PLEC, PLG, PLXNB2, PMM1, PNPLA6, POTEG, PPFIA1, PPP1R12C, PPP1R35, PRB1, PRB2, PRG4, PRKAA2, PRKD1, PRKDC, PROCR, PROSER2, PRPF31, PRR12, PRRC2B, PSD4, PSMC6, PSME4, PTPRD, PTPRQ, PXDN, PXDNL, RAD18, RAF1, RALGAPB, RASA4, RASAL1, RASAL3, RBM25, RBP3, REV3L, RFTN1, RGPD3, RGPD4, RGS19, RHOBTB2, RHPN2, RNASE7, RNF157, RNF25, ROBO3, RP1L1, RUBCN, RYR2, S1PR5, SAC3D1, SACK1F, SACK1H, SAMD11, SASH1, SBF2, SCAF11, SCAPER, SCRIB, SCX, SEC61A1, SEMA3A, SEMA3C, SERPINA1, SEZ6L2, SGSM3, SH3PXD2A, SH3RF3, SIRAL2, SIRT3, SLA, SLC10A2, SLC1A2, SLC20A2, SLC22A12, SLC22A16, SLC22A2, SLC22A23, SLC24A4, SLC25A18, SLC27A6, SLC33A2, SLC39A11, SLC39A4, SLC43A1, SLC44A3, SLC52A1, SLC6A19, SLC6A8, SLCO3A1, SLIT3, SLITRK1, SMCR8, SMOX, SNRNP200, SOHLH1, SON, SORT1, SOX1, SPATA31D1, SPATA31F1, SPICE1, SPOPL, SPTBN1, SRRM4, ST6GAL2, STK11IP, STK17B, STK24, SUPT6H, SVEP1, SYNE1, SYNE2, SYNPO, SYPL2, SYT3, SYT8, SYT9, TAF4B, TAF9B, TANC1, TANC2, TANGO2, TAP2, TARS3, TBL3, TBX18, TCF24, TCF3, TCF7, TEDC1, TESK1, TFAP2B, TGFBR3, TGFBRAP1, TGM1, THAP4, TLE2, TLE6, TMBIM1, TMCC2, TMCC3, TMED8, TMEM168, TMEM184C, TMEM222, TMEM255B, TNNT2, TNRC6A, TOPAZ1, TRAP1, TREML2, TRIM35, TRIM55, TRIM77, TRPV1, TSPAN10, TSPAN11, TSSK1B, TTC38, TTN, TXK, TXNDC16, TXNRD1, U2SURP, UCP3, UGGT2, UGT1A4, USP20, USP45, USP48, USP5, VAV1, VAV3, VPS50, VSIG10, VWA7, VWF, WDR87, WHAMM, WWC2, WWOX, XCR1, XKR5, XPNPEP2, XYLT1, ZAN, ZBTB46, ZC3H14, ZFHX4, ZFPM1, ZMYND8, ZNF135, ZNF281, ZNF404, ZNF470, ZNF514, ZNF572, ZNF584, ZNF587, ZNF606, ZNF616, ZNF717, ZNF747, ZNF772, ZNF793, ZNF804A, ZNF831, ZNF837, ZNF865, ZNFX1, ZSCAN5A, ZSWIM4, ZSWIM6, ZSWIM9, ZXDC
Column: 13073_2019_654_MOESM2_ESM.xlsx-C99_tsv-gene_name

Genes (647): AASS, ABCA13, ABCA9, ABCC3, ABCC4, ABCG2, ACAN, ACSL3, ADAD2, ADAM11, ADAMTS17, ADAMTS20, ADAMTS4, ADCY9, ADGRG1, ADGRV1, AFDN, AGBL1, AHCTF1, AHNAK2, AKAP12, AKAP3, AKIRIN2, ALK, ALMS1, ALOX5AP, AMBP, AMBRA1, AMZ1, ANAPC1, ANKHD1-EIF4EBP3, ANKLE2, ANKMY1, ANKRD26, ANKRD35, ANO4, AP1B1, AP3B1, APBA3, APC, APCDD1, APOBR, ARAP1, ARHGAP25, ARHGEF17, ARHGEF4, ARVCF, ASCC2, ASPM, ATF6, ATG2B, ATG4A, ATP7B, ATP8B2, B3GAT1, BACE1, BAG4, BAIAP3, BCAT1, BCL11A, BICRA, BKGD, BNC2, BOD1L1, BPIFA2, BRINP2, BZW2, C10orf120, C11orf68, C1QL4, C1R, C20orf144, C2CD5, C6, CABIN1, CACNA1B, CACNA1E, CAMKMT, CAPN2, CAPZA3, CARF, CAT, CATSPERG, CAVIN1, CCDC141, CCDC42, CCM2L, CCNL2, CD244, CD47, CDC20, CDC42BPA, CDCA7, CDCP1, CDH24, CDHR2, CDK14, CDS2, CEMIP2, CENPT, CEP295NL, CEP63, CEP78, CERS5, CES1, CFAP20DC, CFAP251, CFAP46, CHAT, CHD6, CLEC14A, CLIC2, CLOCK, CLYBL, CMTR1, CNKSR3, CNNM3, CNTNAP5, COBL, COG1, COL1A2, COL4A1, COL6A3, COL6A5, COL9A3, COPS2, COXFA4L2, CPLX2, CRB2, CRHR2, CSMD1, CSMD2, CSNK2A1, CSTF2T, CTDP1, CTNNB1, CUL1, CYB5R3, CYB5R5, CYP2B6, CYP4F11, DACT3, DBX2, DCAF8L1, DCHS2, DDX10, DDX18, DENND4B, DGCR2, DHRS3, DHRS4, DIP2B, DLG2, DLGAP1, DNAH10, DNAH17, DNAH2, DNAH3, DNAH7, DNAH9, DNMBP, DOCK10, DOCK4, DOT1L, DPP10, DPP4, DPY19L1, DRC5, DRG2, DSC3, DST, DUSP4, DYNC1I1, DZIP1L, EBF1, EDEM1, EFCAB5, EIF2B5, EIF4G1, ENPP3, ENTREP2, EPHA3, EPM2AIP1, EPRS1, EPS8, ERAL1, ERBB3, ERCC1, ERCC8, ERG, ESRRA, EXOC3L1, EXOSC6, EXOSC8, F11, FAM117B, FAT4, FBXL12, FBXO24, FBXO3, FBXO34, FCHO2, FCMR, FJX1, FMN2, FMNL3, FNDC8, FOXK2, FSIP2, FSTL3, FTMT, FYCO1, FZD6, GABPA, GALP, GATA2, GBA2, GDPD3, GDPD5, GEMIN4, GHDC, GIPC3, GLG1, GLI4, GOLGB1, GON4L, GPAM, GPBP1, GPR83, GRAMD1A, GRAMD1B, GRIN2A, GRIP1, GRIP2, GSN, GSTM5, GUK1, HDAC9, HDX, HEG1, HIPK2, HIVEP3, HJV, HLA-C, HMCN1, HOXD11, HRH2, IFNGR2, IFNL2, IFT57, IGSF11, IGSF3, IL17RD, IL1R2, IMPG1, INMT, INTS8, IPMK, IPO5, IQSEC1, ITGBL1, ITIH5, JAK1, KARS1, KCMF1, KCTD19, KIF26A, KIR2DL1, KIR2DS2, KIRREL1, KMT2C, KMT2E, KRABD3, KRT15, KRT33A, KRT71, KRT74, KRT83, KRTAP10-7, KRTAP13-1, LAMA5, LAMB2, LAMC3, LGI4, LHB, LHCGR, LMO3, LNX2, LPA, LRATD1, LRCH3, LRP1, LRP1B, LRPPRC, LRRC24, LRRC75B, LRRC8E, LRRN1, LRRN2, LRRTM3, LTBP4, LYPD4, LZTS1, MAGEC3, MAL, MAP2, MAP2K1, MAP3K4, MAPK11, MARCO, MARS2, MATCAP2, MCF2L, MCM10, MED12L, MED26, MEGF6, MEGF8, MEIS3, METTL25, METTL25B, MGA, MGAT2, MGME1, MICU3, MID1IP1, MISP3, MKLN1, MMP19, MMUT, MRPS9, MST1, MTHFD1L, MTOR, MUC12, MUC16, MUC3A, MUC6, MYH11, MYH6, MYO16, MYO18A, MYOM2, MYORG, MYOZ1, MYT1L, NAALAD2, NABP2, NARF, NAT16, NCKAP5, NDST3, NEK11, NELL1, NES, NETO2, NFASC, NFATC4, NFE2, NFKBIA, NHERF1, NIPSNAP2, NISCH, NKX2-4, NLE1, NOP16, NOS3, NOTUM, NPY2R, NR4A1, NRXN1, NSA2, NUDT11, NUMA1, NUP58, NUTM1, OAS1, OBSCN, OCSTAMP, OGFR, OR10A7, OR11H6, OR2F1, OR2S2, OR52B6, OR52H1, OR5D14, OR5M8, OS9, P2RX7, P2RY12, PADI3, PAN3, PAPPA, PARG, PARN, PARP12, PCDH15, PCDH17, PCDHB15, PCDHB3, PCDHB6, PCDHB9, PCDHGA1, PCDHGA9, PCLO, PCM1, PDE6G, PDIA2, PDILT, PDPR, PDZD2, PEDS1-UBE2V1, PELP1, PER1, PHC3, PIEZO1, PIK3C2B, PIKFYVE, PKD1, PKD1L1, PKP4, PLA2G2A, PLA2G4E, PLEC, PLEKHM1, PLG, PLIN4, PLTP, PLXNA2, PLXNA3, PLXNB2, PNPLA3, POM121, POU6F2, PPFIA4, PPFIBP1, PPIP5K2, PPP1R16A, PPP1R16B, PPP1R18, PPP1R26, PPP1R9A, PPRC1, PRAME, PRB1, PRB2, PRB3, PRB4, PRKAR2B, PRKD1, PRMT7, PRR11, PRR18, PRRC2C, PRRG4, PRSS37, PRSS50, PSAP, PSD4, PSG9, PTPRS, PXDNL, R3HCC1L, RAB40AL, RAD17, RAD51AP2, RAI1, RBBP5, RBM19, RBM34, RBP3, RCBTB2, RECQL5, RERE, RESF1, RGPD3, RHBDD2, RIOX1, RNF111, RNF113A, ROBO3, ROS1, RP1L1, RPGRIP1, RPL14, RTL1, RUNDC1, RYR3, SACS, SARDH, SCAF4, SCARA3, SCFD1, SEC31B, SELENOP, SENP7, SERTAD4, SFSWAP, SH3GL1, SIPA1L3, SIRAL2, SIRT6, SLC17A5, SLC20A2, SLC22A10, SLC27A3, SLC35E2B, SLC39A13, SLC44A5, SLC4A10, SLC66A1, SLC6A11, SLC6A18, SLC7A6, SLC8A2, SLC9A8, SMAD4, SNRNP48, SNTG1, SNX15, SNX29, SOX3, SOX30, SPAG5, SPARCL1, SPATA25, SPATA31H1, SPEF2, SPHKAP, SPPL2C, SRCAP, SRMS, SRRM2, STAT5A, STEAP1, STEAP4, STON2, STOX1, STOX2, SUFU, SUPT4H1, SVEP1, SYNM, TAS2R14, TBATA, TBC1D10B, TCF3, TECTA, TEX36, TGFB3, THAP3, THUMPD2, TIGD4, TJP3, TLE4, TLL2, TLR9, TMEM117, TMEM165, TMEM230, TMEM231, TMEM255B, TMPRSS6, TNFRSF10C, TNFRSF21, TNXB, TOX4, TP53, TPH2, TPTE, TRAT1, TRIM46, TRPA1, TRPM2, TRPV1, TRPV4, TSHZ3, TSPAN2, TSSK1B, TTN, UBA7, UBE2Z, UGT3A2, ULK4, UNC119B, UPF1, UPK3B, USH2A, USP20, USP34, USP35, USP37, VDR, VGF, VIRMA, VPS50, VWA3A, WDFY4, WDR3, WDR38, WFS1, WHRN, WNT10B, XBP1, XIRP2, XKR5, XKR6, XPO4, XRN1, XYLT1, ZAN, ZBED11, ZC3H10, ZC3H11A, ZC3H18, ZDBF2, ZFAT, ZFHX3, ZFP62, ZFYVE26, ZNF182, ZNF223, ZNF319, ZNF385B, ZNF385C, ZNF425, ZNF469, ZNF503, ZNF519, ZNF568, ZNF600, ZNF629, ZNF641, ZNF668, ZNF709, ZNF735, ZNF74, ZNF740, ZNF785, ZNF813, ZNF845, ZNF91, ZSCAN18, ZSCAN4, ZXDA, ZYG11A
Column: 13073_2019_654_MOESM2_ESM.xlsx-CACO2_tsv-gene_name

Genes (956): A1CF, AAK1, AANAT, ABCA10, ABCA13, ABCA2, ABCA8, ABCB6, ABCC2, ABCC9, ABL1, ACACA, ACOT11, ACP1, ACP7, ACTG1, ADAM10, ADAM2, ADAMTS17, ADAP2, ADARB2, ADAT1, ADCY7, ADGRG4, ADGRG6, ADPGK, ADPRS, AFF3, AGBL2, AGRN, AHDC1, AHNAK2, AK7, AKAP11, AKAP13, AKAP19, ALDH1L2, ALDH3A1, ALG10B, ALG1L2, ALMS1, ALS2, ALX3, AMPD1, AMZ1, ANGPTL2, ANK1, ANK2, ANK3, ANKIB1, ANKMY2, ANKRD11, ANKS1A, ANXA9, AP3B1, AP4B1, AP4E1, AP5B1, APOA4, APOB, APOBEC3F, APPL2, ARAP2, ARHGAP10, ARHGAP15, ARHGAP21, ARHGEF40, ARID2, ARID3B, ARL5B, ASXL1, ASXL3, ATF5, ATF7IP2, ATN1, ATP13A1, ATP1A3, ATP5PB, ATP7B, ATP8B4, ATP9B, ATPAF1, ATRIP, ATXN7, AXDND1, B3GALT4, BAHCC1, BIRC2, BIRC6, BLNK, BMP6, BMP7, BMS1, BNIP5, BOC, BOD1L1, BRCA2, BRD10, BRF1, BRI3, BTD, BTN1A1, C12orf60, C16orf78, C1S, C4B_2, C5, C9, C9orf50, CA14, CACNA1C, CACNA1G, CACNA1H, CADM2, CAND2, CAPN2, CARS1, CAST, CATSPER1, CCDC138, CCDC142, CCDC34, CCDC97, CCL20, CCN1, CCP110, CCSER1, CD101, CD163, CD1C, CD22, CD300LD, CD8A, CDAN1, CDK5RAP3, CDKL2, CDON, CECR2, CEL, CENPE, CENPF, CENPN, CEP152, CEP162, CEP350, CEP76, CERS4, CFAP299, CFAP46, CFAP65, CFAP68, CFAP74, CFD, CFTR, CHD5, CHD7, CHD9, CHML, CHPT1, CHRNA9, CHRND, CHST12, CIMIP6, CITED4, CLDN12, CLEC11A, CLEC16A, CLSPN, CNGA1, CNTN6, COA6, COG2, COL14A1, COL15A1, COL17A1, COL1A2, COL22A1, COL23A1, COL24A1, COL4A2, COL6A2, COL6A3, COLQ, CORO2A, CORO7-PAM16, COX16, COX18, CPLANE1, CR1, CRB1, CREB3L4, CSGALNACT1, CSK, CSMD1, CSRNP3, CTBP2, CTSB, CTSD, CTSK, CUTA, CUX1, CYB5B, CYP21A2, CYP2A7, DAAM2, DACH2, DAP3, DAW1, DBH, DCC, DDX25, DEGS1, DENND2A, DENND3, DEPDC1, DFFA, DGCR8, DGKD, DHRS1, DHRS13, DIAPH3, DIPK2A, DISC1, DLEC1, DLG3, DMD, DMRT3, DMXL2, DNAAF10, DNAAF3, DNAH14, DNAH17, DNAH2, DNAH5, DNAH8, DNAH9, DNAJA4, DNPEP, DOCK10, DOCK2, DOCK8, DOT1L, DPT, DRD3, DSP, DST, DTX2, DUS4L, E2F8, ECEL1, EDRF1, EFCAB6, EFCAB9, EFNB2, EGF, EGLN1, EIF2AK3, ELAVL3, ELN, ELOVL7, ELSPBP1, EMSY, ENDOU, ENG, EP400, EPB41L4B, EPC2, EPM2A, ERAP1, ERCC2, ERICH2, ESPL1, ESPNL, ESR2, ESS2, ESX1, ETFB, EVA1C, EVPL, EXO1, EXOC3, EXOC6, EXOSC9, EYS, FAAP20, FAM124A, FAM149B1, FAM169A, FANCE, FAS, FASN, FAT3, FCAMR, FCGBP, FCGR2B, FCGR3B, FCN2, FGFR1, FGFR3, FHIP1B, FHIP2A, FKBP15, FLG, FLT4, FMN2, FN3KRP, FNIP2, FOCAD, FOXO1, FPGT-TNNI3K, FPR3, FRY, FRYL, FTCD, FUT1, FXN, FYRD1, GABBR1, GALNT8, GBGT1, GBP3, GCM1, GIPC2, GLRB, GNA12, GNAI1, GNAS, GNL1, GNPTG, GOLGA1, GP6, GPALPP1, GPR132, GPR65, GPR75, GPR82, GPR84, GPRIN2, GRIA1, GRID2IP, GRIN2A, GRK2, GRK5, GRK7, GRTP1, GRXCR1, GSG1, GSTM5, GSX2, GYG2, H1-2, H2BC3, H4C4, HABP2, HAO1, HAO2, HAPLN3, HAS1, HCFC2, HLA-B, HLA-C, HLA-DOB, HLA-DQB1, HLCS, HMGCS1, HNRNPC, HNRNPLL, HOMEZ, HOXA9, HPS3, HPS4, HRNR, HSD17B4, HSPA8, HTR3A, HTR3B, HTR3C, HTT, IFIH1, IFNA13, IFT140, IFT43, IGHMBP2, IGSF8, IL22RA2, IL36B, IL4I1, INSM1, INTS5, IPO5, IQCN, IQGAP2, IREB2, IRS2, IRS4, IRX6, ITGAX, ITGB2, ITGB8, ITK, ITLN1, ITPR1, JCAD, JRK, KANK3, KBTBD4, KCNG2, KCNK5, KCNN3, KCTD8, KIAA0586, KIAA1210, KIAA1217, KIF12, KIF26B, KIF5C, KIR2DL1, KIR2DL3, KIR3DL2, KL, KLB, KLF6, KLHDC10, KLHDC7A, KLHL26, KLK11, KLRC4-KLRK1, KMT2B, KPRP, KPTN, KRT3, KRT33B, KRT38, KRTAP1-5, KRTAP10-1, KRTAP10-7, L3MBTL1, LAMA2, LAMC3, LAMP1, LAPTM4B, LAT2, LEFTY2, LEMD3, LGI2, LIG3, LINGO4, LMAN1L, LMO4, LONRF2, LOXHD1, LPCAT1, LPCAT3, LRCOL1, LRP2, LRP4, LRPAP1, LRRC27, LRRC7, LRRC8C, LRTM3, LTN1, LVRN, LYAR, LYPD2, M6PR, MAP1A, MAP2, MAP2K3, MAP3K11, MAP3K14, MAP3K4, MAP3K7CL, MAP4K4, MAP6, MAP6D1, MAPT, MAT1A, MCM7, MDN1, ME2, MED25, MEF2A, MEGF6, MEI1, MEIS3, MESP2, MFRP, MIB2, MINAR1, MKNK1, MMEL1, MMP9, MNDA, MOB3B, MORC1, MOS, MOV10, MPZL2, MROH5, MRPL49, MRPL54, MSL1, MSN, MTUS1, MUC1, MUC16, MUC17, MUC3A, MUC5B, MYEF2, MYH10, MYH13, MYH6, MYLK2, MYO7A, MYO7B, MYOM2, NAA20, NAALAD2, NACC2, NADK, NAGS, NALF1, NASP, NAV3, NBAS, NBEAL1, NCAM2, NCAPD3, NCAPH2, NCOA3, NCOA4, NCR3LG1, NDOR1, NEB, NELFA, NFATC2, NFATC4, NFKB2, NGFR, NIBAN1, NISCH, NMNAT3, NOC2L, NOL3, NOP56, NOTCH1, NOTCH4, NPAP1, NPC1L1, NPHS1, NPR1, NR1I2, NRBP1, NRIP1, NRXN2, NT5C1B, NT5C1B-RDH14, NUP133, NUTM2F, NVL, NWD1, OASL, OBSCN, OPTC, OPTN, OR10A4, OR1E2, OR1J1, OR2M5, OR4C45, OR51A4, OR51B4, OR52D1, OR52J3, OR5D18, OR5I1, OR5M1, OR5T2, OR6A2, OR6C70, OR6K2, OR6M1, OR8H1, ORC1, ORC5, OTOA, OTOF, OTOG, OTOGL, PABPC3, PADI1, PAF1, PAPPA2, PARG, PARM1, PAX7, PC, PCDH15, PCDH18, PCDHB3, PCSK1, PCSK2, PDCD11, PDE4A, PDE4DIP, PDE6A, PDGFA, PDLIM4, PDYN, PDZD8, PER1, PERM1, PEX14, PGM1, PHACTR2, PHB2, PHKG2, PHLDB3, PIGG, PIGZ, PIK3CG, PITPNM1, PKD1, PLD5, PLEC, PLEKHA4, PLEKHG2, PLEKHH2, PLPP7, PLXNA3, PMAIP1, PMM2, PMPCA, PNMA8B, PNPT1, PODXL, POLN, POLR1A, POM121C, POT1, POU4F2, POU5F2, PPIL2, PPP1CA, PPP1R16A, PPP1R26, PPP1R3G, PRAMEF8, PRB1, PRF1, PRG4, PRICKLE4, PRKAA2, PRKAR2A, PRKCZ, PRKG1, PRMT2, PROC, PRPF8, PRPS1L1, PRRC2B, PRSS1, PSG7, PTF1A, PTPN13, PTPRD, PYGB, RAB25, RAB6C, RAD50, RANBP2, RAP2B, RAPGEF3, RAPSN, RARB, RASIP1, RBM19, RBM20, RBM26, RBM47, RELT, RETREG3, RHBDF1, RIF1, RIPOR1, RIPOR3, RNF113B, RNF150, RNF169, RNF183, RNF214, RNF26, RNF43, RNF7, ROBO2, ROR2, ROS1, RPTOR, RSPH14, RTEL1, RTKN, RTN1, RTN4, RUFY3, RWDD2B, RYR1, S100A16, S1PR3, SAGE1, SAXO1, SCAF11, SCAMP2, SCAMP4, SCD, SCN3A, SCN7A, SCNN1A, SDC4, SDK2, SEC31B, SEL1L3, SEMA3A, SENP1, SENP5, SERPINB13, SERPIND1, SETBP1, SETD1A, SETDB1, SF1, SFRP1, SH2D4B, SH3GLB2, SHPRH, SIDT1, SIDT2, SIGLEC10, SIGLEC12, SIN3B, SIPA1L1, SIPA1L2, SIPA1L3, SIRAL2, SKIC2, SKIC3, SLAMF7, SLC12A7, SLC17A6, SLC1A1, SLC22A2, SLC25A41, SLC25A46, SLC27A5, SLC27A6, SLC29A4, SLC35B2, SLC3A1, SLC47A2, SLC4A4, SLC5A12, SLC5A6, SLC5A8, SLC6A19, SLC6A20, SLC7A2, SLC9A2, SLC9C2, SLCO2B1, SLCO5A1, SLIT2, SMCHD1, SMPD4, SOWAHC, SP110, SPAG1, SPARCL1, SPATA31C1, SPATA31D1, SPATA6L, SPEG, SPINK5, SPIRE2, SPNS3, SPP2, SREBF2, SRMS, SRPK2, SRRM2, SSC5D, SSTR4, ST18, ST8SIA1, STARD13, STARD3, STAT1, STK11, STK25, STK32B, STK32C, STK4, SULF2, SUN1, SUOX, SVEP1, SYDE2, SYN3, SYNDIG1L, SYNGAP1, SYNPO, TACC2, TAF15, TAFA3, TANC1, TARBP1, TAS2R4, TBC1D15, TBC1D23, TBC1D31, TBCD, TBX20, TC2N, TDRP, TEDC1, TENM4, TEP1, TES, TET3, TEX26, TEX261, TEX47, TFDP1, TGM1, TGOLN2, THBS1, THBS4, THNSL2, THOC3, THSD7A, TIGAR, TIMM23, TLR1, TLR6, TLX3, TMC6, TMEM131, TMEM132C, TMEM154, TMEM168, TMEM255B, TMPRSS13, TMPRSS5, TMTC1, TMTC3, TNK1, TNRC18, TNXB, TOGARAM2, TOP2B, TP53, TRAF5, TRAPPC12, TRAPPC8, TRDN, TREH, TRIM17, TRIM35, TRIM4, TRIM56, TRIM67, TRMT44, TRPM5, TRPS1, TRRAP, TRUB2, TSGA10, TSHZ3, TTC27, TTN, TUBA3E, TUBGCP6, TULP3, UBE2O, UBE3C, UBR4, UBR5, UBXN1, ULK2, UMODL1, URB1, URI1, USH1C, USP10, USP28, USP38, USP5, UTP20, UVRAG, VDR, VENTX, VPS13A, VPS13B, VWA5A, WDFY3, WDFY4, WDR64, WDR72, WHRN, WLS, WNK2, XIRP2, XPO4, XPO6, XRCC5, XXYLT1, YBX2, YWHAG, YY2, ZBED8L, ZC3H12C, ZCCHC14, ZDBF2, ZDHHC20, ZEB1, ZEB2, ZFHX4, ZFP28, ZFYVE19, ZMYM1, ZMYM4, ZNF143, ZNF20, ZNF221, ZNF416, ZNF419, ZNF474, ZNF488, ZNF513, ZNF559, ZNF560, ZNF565, ZNF572, ZNF575, ZNF578, ZNF614, ZNF618, ZNF658, ZNF671, ZNF684, ZNF793, ZNF827, ZNF878, ZNF91, ZPBP, ZXDC
Column: 13073_2019_654_MOESM2_ESM.xlsx-CAR1_tsv-gene_name

Genes (638): ABCB5, ABCC12, ABCC2, ABLIM1, ACACB, ACKR4, ACOT2, ACTN3, ADGRA2, ADGRF4, ADGRL3, ADGRV1, ADRA1D, ADSS1, AGBL1, AGL, AGRN, AKAP9, AKR1B10, AKR1C1, ALDH1B1, ALDH3A1, ALMS1, AMDHD2, AMOTL1, ANGEL2, ANGPT4, ANGPTL4, ANGPTL6, ANKFN1, ANKIB1, ANKLE1, ANKRD27, ANO3, ANO5, ANXA11, AP1B1, AP2B1, APC, ARHGAP10, ARHGAP25, ARHGAP30, ARHGEF18, ARHGEF26, ARID1A, ASPHD1, ATM, ATP11A, ATP1A4, ATP2B4, ATP2C2, ATRX, ATXN7, B4GALNT2, BACH1, BANK1, BCO1, BEST2, BMP2K, BOD1L1, BPTF, BRICD5, BRSK1, C11orf42, C14orf93, C18orf63, C1orf116, C6orf118, C6orf132, C7, C8orf58, CACNA1C, CACNA2D1, CALCOCO2, CALHM3, CALHM4, CAMK2B, CAMKV, CAMTA2, CARD8, CASD1, CBS, CCDC110, CCDC136, CCDC174, CCDC180, CCDC190, CCDC80, CCER1, CCNB2, CCNO, CD34, CDC42BPG, CDH18, CEBPZ, CEMIP, CENPN, CFAP100, CFAP119, CFAP44, CFAP47, CHD1, CHD9, CHFR, CHMP6, CKAP2, CKM, CLCN6, CLDN4, CLK4, CNKSR1, CNTN5, CNTRL, COL18A1, COL3A1, COL4A5, COL6A6, COL7A1, CPA1, CPAMD8, CPLANE2, CSH1, CSH2, CSMD2, CUL2, CYB5R3, CYP2C19, DACT2, DAGLB, DCDC2B, DDI2, DDO, DDX18, DDX59, DFFA, DHX57, DISP3, DMRT3, DNAH1, DNAH5, DNAH6, DNAH7, DOCK9, DOK3, DPP10, DRAM1, DRC2, DST, DUSP8, DXO, DYNC1H1, DYNC2H1, EBF1, EBLN1, ECM1, EDIL3, EFCAB13, EFHC1, EGR4, ELMOD1, EPHA5, EPHB6, ESPNL, ESR1, ESYT3, ETV6, EXOC3, EXOSC6, FADS1, FAM186A, FAP, FBLN2, FBXW9, FCGBP, FCSK, FDFT1, FER1L6, FGF5, FICD, FMN2, FOLR3, FOXJ3, FOXL2NB, FOXN2, FOXP1, FUT4, G6PC1, GABRQ, GAK, GATA2, GFRAL, GIGYF2, GIPC3, GLI2, GLOD4, GNA11, GNA15, GOLGA3, GPNMB, GPR17, GPR18, GRAMD1A, GREB1L, GRHL2, GRM5, GTF3C3, GTF3C4, GUCA2B, GUCY2C, HCRT, HDAC10, HEATR1, HECTD2, HHATL, HIVEP1, HLA-C, HOMER2, HOOK3, HP1BP3, HSD17B4, HSD3B7, HTATSF1, HTR3E, HTRA2, IARS2, IBTK, IFI16, IFNA5, IFNAR1, IFT140, IGSF6, IL12RB1, IL1R2, IL27RA, IMPG1, INPP5E, INSR, INTS7, IPPK, ISYNA1, ITGA11, ITGAX, ITIH4, ITIH6, ITM2C, ITPKC, IZUMO1, JAK1, JAK2, JMJD1C, KCNMA1, KCNN2, KCTD18, KDF1, KIAA0408, KIAA1549, KIF18A, KIF1C, KIN, KIR2DL1, KIR3DL1, KIR3DL3, KLF3, KLHDC7A, KMT2D, KPNA3, KRT10, KRT23, KRT28, KRT34, KRT8, KRTAP1-4, KRTAP10-1, KRTAP19-5, KY, KYAT1, LAMA4, LAMA5, LCNL1, LILRB5, LIMA1, LIMD1, LMX1B, LRP1B, LRP2, LRRC4, LRRTM2, LYST, MACC1, MAGI3, MAN1B1, MAP3K6, MAP3K9, MAP4, MARCO, MARK1, MAS1, MBD6, MCM6, MDGA2, MEOX1, MET, METTL24, METTL6, MFGE8, MFSD12, MGAM, MICAL1, MINK1, MLH3, MMP19, MMP2, MOGS, MOSPD3, MROH6, MRRF, MSH3, MTFR1L, MTSS1, MUC12, MUC16, MUC20, MUC3A, MUC4, MUC5AC, MYADML2, MYBPC2, MYH6, MYL11, MYL12A, MYO15A, MYO19, MYT1, N4BP2, NBEAL1, NCCRP1, NCOR2, NCR1, NDUFS7, NECAB1, NECTIN4, NEDD4, NEK10, NES, NF1, NFKBID, NGB, NIBAN3, NIM1K, NLRP12, NOCT, NOTCH1, NPAS1, NR0B2, NRDC, NRROS, NSD3, NSUN2, NSUN5, NUDT19, NUFIP1, NUMA1, NUMBL, NUTM1, OBSL1, ODR4, OGG1, OLFM4, OPCML, OR10A3, OR14I1, OR1L4, OR2L13, OR3A1, OR4X2, OR5AC2, OR6B3, OR6C3, OR8G1, OSBP, OSBPL5, OTOGL, OTUD7B, OXA1L, PABPC3, PABPC5, PAK2, PARP9, PCDHB2, PCDHB5, PCDHB6, PCDHGC3, PCLO, PCNX4, PDCD11, PDZD2, PGAM5, PGAP6, PGLYRP2, PHLDA3, PIEZO2, PIGZ, PIK3C2G, PIPOX, PKHD1, PLA2G15, PLAAT5, PLCB4, PLEC, PLEKHG2, PLEKHG6, PLG, PLIN4, PLPP6, PLPPR3, PLXDC1, PLXNC1, PMFBP1, POLG, PPIP5K2, PPP1CA, PPP1R9A, PPP3CC, PRB3, PRG4, PRIMPOL, PRR14L, PRRC2B, PRRT2, PRSS2, PRUNE1, PRUNE2, PRX, PSEN2, PTCD3, PTCH1, PTCRA, PTGS1, PTPRU, PTPRZ1, QRICH2, QSOX1, RAB3GAP1, RABL6, RAP1B, RARS1, RB1CC1, RBM28, RERE, RHCE, RHPN1, RIF1, RIMBP2, RIMS4, RIN1, RITA1, RLBP1, RLN1, RNF111, RNF123, RNF19A, RNPEP, RPAP3, RPS25, RRP9, RTL9, RUBCNL, RYR3, SARAF, SARDH, SCAF1, SCAP, SCARF1, SCG2, SCML4, SCN4A, SCNN1D, SCRIB, SEC14L5, SEL1L3, SEMA4A, SENP5, SETBP1, SEZ6L, SH3PXD2A, SHARPIN, SHC4, SHPRH, SIDT1, SIGLEC7, SIPA1L2, SIRAL2, SIX2, SLC12A8, SLC25A10, SLC29A4, SLC2A13, SLC34A3, SLC4A11, SLC5A9, SLC67A1, SLC6A5, SLC7A7, SLC9A1, SLC9C1, SLFN12L, SMAD9, SMARCC1, SNCAIP, SNX17, SOCS7, SORBS3, SORCS3, SOX17, SPATA6L, SPR, SPTBN4, SS18L1, STAU2, STIMATE-MUSTN1, STK31, STXBP2, SUCO, SYNE1, SYNE2, TAF15, TAF1C, TARBP1, TATDN2, TCHH, TEKTIP1, TEN1, TENM4, TENT4A, TES, TET1, TET3, TFR2, THAP11, TICRR, TLR4, TMCC3, TMEM130, TMEM132A, TMEM151A, TMEM223, TMEM255B, TMEM74B, TNFSF10, TNN, TNPO2, TOPAZ1, TOR4A, TOX3, TP53, TPGS1, TPP2, TPSG1, TRANK1, TRAPPC8, TRAPPC9, TRIB1, TRIM33, TRIM58, TRIM66, TRIM67, TRIO, TRPM3, TRRAP, TSHZ2, TSKU, TSPAN12, TSTD2, TTC23L, TTC28, TTN, TULP1, TXNDC11, UBA2, UBAC1, UBN1, UBXN10, UGGT2, UGT2A3, UGT2B11, ULK2, ULK4, UNC13D, UPF1, USP10, USP13, USP44, USP54, UTP3, VARS2, VAV1, VPS13D, VSIR, VSTM5, WAS, WDR7, WDR81, WDR87, WFDC8, WFS1, WHRN, WNK2, WRAP73, XIRP2, ZBTB18, ZC3HAV1, ZCCHC3, ZFAT, ZFHX2, ZGPAT, ZIC1, ZIC4, ZNF25, ZNF282, ZNF404, ZNF461, ZNF497, ZNF529, ZNF548, ZNF559, ZNF560, ZNF583, ZNF606, ZNF608, ZNF630, ZNF701, ZNF728, ZNF837, ZNF839, ZNF846, ZNF93, ZXDA, ZZEF1
Column: 13073_2019_654_MOESM2_ESM.xlsx-CL14_tsv-gene_name

Paper: PMC6599263 (part 2 of 14)
